Paper: PMC5633883
Gene lists read by software from the paper's tables and supplementary files (Rummagene). Names were converted to human gene symbols, whatever the organism studied; row order is not kept.

Column: 12864_2017_4153_MOESM1_ESM.xlsx-Candidate_chondrodysplasia-Gene_symbol
Caption: the protein structure and variants associated with chondrodysplasia-related genes left only one variant within COL2A**1**  Results of the filtering analysis for variants heterozygous or homozygous mutant in a bulldog calf and a sperm sample of the sire Energy P but missing in an unaffected progeny of Energy P. Shown are the filtered genes containing variants with high- or moderate-impact on protein structure with their position on the bovine genome assembly UMD3.1 and a list of candidate genes for chondrodysplasia [6]. (XLSX 23 kb)
Genes (83): ACAN, AGPS, ALPL, ANKH, ARSF, BGLAP, BGN, BMPR1A, BMPR1B, BPNT2, CANT1, CHST3, CMKLR2, COL10A1, COL11A1, COL11A2, COL1A1, COL1A2, COL2A1, COL3A1, COL5A1, COL9A1, COL9A2, COMP, CTSK, DDR2, DYM, DYNC2H1, EBP, EIF2AK3, EVC, FAR1, FGF23, FGF4, FGFR1, FGFR2, FGFR3, FLNB, GJA1, GNPAT, GPX4, HAPLN1, HDAC6, HOXC8, IHH, INPPL1, ITGB1, MATN1, MATN3, MGP, MMP13, MMP9, NEK1, NFIX, NPR2, NSDHL, P3H1, PEX1, PEX10, PEX12, PEX13, PEX14, PEX16, PEX19, PEX2, PEX26, PEX3, PEX5, PEX6, PEX7, PKD1, PTH, RAB33B, SHOX, SLC13A1, SLC35D1, SOX5, SOX6, SOX9, SUMF1, TRAPPC2, TRIP11, TRPV4

Column: 12864_2017_4153_MOESM1_ESM.xlsx-vcf_filter_genes_bulldog_02-Gene_symbol
Genes (39): ACHE, AKT2, BTBD2, CEP128, CMYA5, COL2A1, DCHS1, DNAH10, DNAJB1, EFCAB6, EP400, EPN3, ERICH6, FER1L6, FOXA2, GALNT9, IQCN, KRABD3, MKI67, MOV10L1, NCK2, NCOR1, OR51T1, PEG3, PKD2, PLIN4, PRDM7, PRG4, RPTN, SETD1B, SRRT, TXNDC2, UFSP1, USP9Y, WNK2, ZFP28, ZNF251, ZNF48, ZNF771
